Source: Rummagene, which extracts columns of genes from supplementary tables. Genes are given as human symbols even where the study used another organism, and not in the table's order.

Genes (5): ACSL1 CD2 FCAR IL7R KCNA3
Column: fphar-12-678256.nxml--LncRNA_mRNA
Caption: Subsequently, qRT-PCR was conducted by using TB Green Fast qPCR Mix (Takara), specific primers (**Table 2**)  Primer sequences used for qRT-PCR analysisCTB-61M7.2RP11-284N8.3LINC00861ACSL1CD2IL7R

Paper: PMC8416166
